Paper: PMC3893802
Source: Rummagene, which extracts columns of genes from supplementary tables. Genes are given as human symbols even where the study used another organism, and not in the table's order.

Column: BMRI2013-396839.nxml--Groups
Caption: integrin receptor, FAK (Focal Adhesion Kinase), MEK, ERK, and NF-κB-dependent signaling pathways [62, 63] (**Table 2**)  Integrin as a receptor regulates signalings in human chondrosarcoma cellsExtracellular matrix and its degradation fragments and by-productsPIIBNPOPNCCN familyCCN2CCN3CCN4CCN6
Genes (5): CCN2, CCN6, CCN3, SPP1, CCN4
